Paper: PMC4162962 (part 3 of 6)
Gene lists read by software from the paper's tables and supplementary files (Rummagene). Names were converted to human gene symbols, whatever the organism studied; row order is not kept.

Column: 12864_2014_6433_MOESM14_ESM.xls-Sheet1-Unnamed_1
Genes (596): ABCA5 ABCF3 ABHD2 ABHD4 ABLIM1 ACTN4 ADAD1 ADAM12 ADAMTS12 AFF3 AGAP2 AGR3 AIMP2 AKR1C3 ALDH5A1 ALPK3 AMPD2 ANGEL1 ANO3 AP1B1 APBB1IP APOB ARFIP1 ARHGAP29 ARHGAP32 ARHGAP35 ARHGEF2 ARID1A ARID3B ARID4A ARID5B ARIH1 ASPHD1 ASTL ATAD2 ATRX ATXN7L1 AURKA AVL9 BABAM2 BARD1 BARHL2 BAZ1A BBS5 BBX BCAR3 BCL6B BCORL1 BDNF BMPR1B BNIP1 BOC BOLL BRCA2 BRD10 BRD4 BRI3 BRPF1 BTD BTK C1QTNF9 CA14 CAMKK2 CARMIL2 CATSPER1 CC2D1B CCDC102A CCDC107 CCDC15 CCDC34 CCNP CD200 CDA CDC42BPB CDC42BPG CDC42SE1 CDCA8 CDH18 CDH7 CDK10 CDK5R1 CDKL2 CDKN1C CDKN3 CELF1 CENPE CENPF CENPO CEP162 CEP164 CEP68 CERS5 CFAP44 CFAP53 CGGBP1 CHERP CHIC1 CHRNA7 CHST1 CINP CIRBP CKAP4 CLEC4G CLSPN CMYA5 CNNM2 CNTROB CPEB3 CPEB4 CPNE2 CRNKL1 CROT CRTC2 CTDSP2 CTDSPL CTDSPL2 CTNND1 CUEDC1 CUX1 CWC22 CXCR4 CYB561D1 DAAM1 DAZL DBX1 DCAF1 DCUN1D4 DDA1 DDB1 DDX10 DENND1C DGKH DIAPH1 DIAPH2 DLX6 DNAJB12 DNAJC16 DOCK1 DPP6 DRGX DTX3 DVL3 DYNC1LI1 DYNC1LI2 DYNLT4 DYRK1B DZIP3 E2F2 E2F7 EBF1 EEA1 EFNA2 EHD4 EIF4E1B EIF4G3 ELK4 ELN EPAS1 EPC1 EPHA2 ERC1 ERI2 ESF1 ETV1 EYA1 EYA2 FAM111B FAM117A FAM117B FAM133B FAM13C FAM161A FAM171B FAM181B FAM184A FARP1 FAS FAT3 FBF1 FBXL19 FBXO34 FBXO36 FBXO5 FGD4 FGD6 FGFR1OP2 FHOD3 FNDC3B FOXJ3 FOXN3 FOXO1 FOXO3 FPGS FSTL4 FTO FTSJ3 FZD6 GAN GATAD2A GATAD2B GCA GCC2 GFM2 GGNBP2 GLRA1 GLUL GNA11 GOLGA2 GOPC GPAT4 GPATCH1 GPC6 GPR183 GPR39 GPSM1 GRIP1 GRPEL2 GTF2A1 GTPBP1 H1-1 H2AC21 H2BC26 HACD4 HASPIN HBEGF HBP1 HDHD5 HES7 HEY1 HHEX HK3 HLF HMCN1 HMG20A HMGXB4 HOXA7 HSD11B2 IFFO2 IGF2BP3 IL10 IL18RAP IL1R1 INCA1 ING3 INPP5A INPPL1 INSIG2 IQCK ISL1 ISM1 ITGA11 ITGA2 ITSN2 JUN KAT6B KBTBD4 KCNH1 KCTD13 KIAA0408 KIF3A KIN KLHL20 KPNA5 KREMEN1 LAMA3 LBH LEF1 LHX2 LHX4 LIG1 LMO3 LPAR3 LPIN2 LRP1 LRP2BP LRRIQ4 LRRTM1 LRTOMT LRWD1 LSM7 LYAR LYPD6B LYSMD4 LYZ MAB21L2 MAFG MAP2K6 MAP2K7 MAP3K20 MAPKAPK3 MAPRE2 MARF1 MBNL2 MCM7 MED13L MED15 MED25 MEST MEX3A MID1 MIDN MMP1 MON1B MPND MRM2 MRTFA MTF2 MTIF3 MTM1 MTOR MTSS2 MTUS2 MVB12B MXI1 MYH1 N4BP2L1 NCF2 NCOA1 NELFA NES NFIC NFKBIA NFKBIE NKIRAS2 NLK NMD3 NME3 NOS1AP NPAS3 NPEPL1 NR3C1 NRN1 NRSN1 NUP153 OAZ3 OBI1 OBSL1 ONECUT2 ORMDL2 OSBPL3 PAK3 PAK4 PAK5 PALM2AKAP2 PAPOLG PARS2 PAX3 PBRM1 PBX1 PBX3 PCDHB2 PCDHGA10 PDE3B PEX5L PGAM2 PGAM5 PHIP PIAS1 PIAS4 PKIG PKLR PLA2G12B PLEKHA1 PLEKHA7 PLEKHH3 PNOC POPDC1 POR PPARGC1A PPEF2 PPME1 PPP1R12A PPP1R35 PPP2R5C PPP4C PREX1 PRKD1 PRKD3 PROCA1 PRORP PRPSAP2 PRR14 PRR14L PRRC1 PSMD1 PSPN PTBP2 PTGDR2 PTPRT PTRH1 PTTG1 PWP1 PWP2 PXN QKI QSER1 R3HDM2 RAB1A RAB3C RAB6B RABGAP1L RABGEF1 RAD23A RAI14 RALB RALGPS1 RAPGEF6 RASA1 RASAL2 RASGEF1A RB1 RBFOX1 RBM26 RBM38 RBM42 RBM46 RBMS1 RCAN1 REM2 RERE REV3L RFX7 RGL1 RGS3 RGS6 RHOG RIBC2 RIOX1 RNF149 RNF167 RNF180 RNF215 ROBO1 ROPN1L RPRD2 RPUSD3 RRAGC RRAGD RSF1 SAMD15 SAXO1 SBF2 SCARA5 SCD5 SCN1A SCN8A SEC63 SEMA3E SEMA7A SENP3 SERINC5 SESN1 SFRP1 SGMS2 SHISA5 SIX3 SLC16A11 SLC25A13 SLC25A31 SLC37A2 SLC39A13 SLC3A2 SLC9A9 SMC1B SMC2 SMC6 SMG6 SNTB2 SNX13 SNX16 SOX5 SPATA16 SPICE1 SPINK5 SPON1 SREK1 SRPK2 SSH1 STAP2 STAR STIM1 STIM2 STK32A STK33 STK4 STX2 SUPT16H SUPT3H SYBU SYCP2 SYCP2L SYNM SYT10 SYT11 SYT9 TAB2 TACC3 TADA2B TAF3 TAF4 TAOK2 TAOK3 TBC1D1 TBC1D31 TBCD TBX18 TCF4 TDRD5 TENT5C TFAP2D THAP3 THUMPD2 TK2 TLR2 TLR7 TM6SF1 TMEM117 TMEM131 TMEM145 TMEM150B TMIGD1 TMOD1 TMOD2 TMSB4X TNRC6B TOR2A TP53I13 TP53TG5 TRAT1 TRIP11 TRIP13 TRPC4AP TRPM3 TRPT1 TSC1 TSPAN9 TTC5 TTC7B TULP4 TWF2 UBAP1 UBE2Z UBL3 UFL1 UNC13C UNC5D UPF1 USP13 USP3 USP31 USP37 USP7 VANGL1 VGLL4 VPS26C VPS37B VSNL1 WASF3 WBP4 WDR12 WDR31 WDR87 WDSUB1 WNT10A YAE1 YBX3 YWHAZ ZBTB43 ZBTB5 ZC2HC1A ZC3HAV1 ZCCHC3 ZCWPW2 ZDHHC3 ZFAND1 ZFP14 ZFR ZKSCAN5 ZMYND8 ZNF197 ZNF200 ZNF211 ZNF235 ZNF277 ZNF292 ZNF341 ZNF43 ZNF462 ZNF547 ZNF624 ZNF713 ZNF750 ZNF804B ZNRD2 ZRANB3 ZSCAN26

Column: 12864_2014_6433_MOESM14_ESM.xls-Sheet1-Unnamed_2
Genes (368): ABI2 ABL1 ACOT2 ACSS2 ADCK1 ADCY7 ADCY9 AKAP10 AKR1B1 ALG6 AMIGO1 ANKRD28 ANO4 AP1M1 ARHGAP12 ARHGEF25 ARHGEF26 ARNT2 ATOSA ATP11A ATRN AUTS2 AXIN1 B3GALT6 B4GALT2 B4GALT6 BBS9 BCAR1 BCAT2 BCCIP BMPR2 BNIP3 BRPF3 BTRC CACHD1 CALML6 CAND1 CAPN14 CAPRIN2 CASP1 CASP2 CBFA2T2 CBLN4 CCDC18 CCDC42 CCR1 CDC42BPA CDK17 CDYL CEP43 CEP85 CFAP52 CHST10 CHURC1 CLDN11 CLDN23 CLIP3 CMTR2 CRLS1 CRTC3 CSF1R CTDNEP1 CYB5A CYB5R4 CYFIP2 DCAF5 DCC DCHS2 DCN DDHD1 DDIT4 DDX4 DENND3 DENND5A DERL1 DHRS4 DHX57 DMWD DPY19L3 DYNC1I2 DYNC2I2 E2F1 EFCAB7 EFHC1 EPOR EPS8 ERAL1 ERBIN ERCC5 ERCC6 ESRP1 ESYT1 EXOC3L1 EXOC6 EXTL2 FBXL5 FBXL7 FBXO10 FBXO30 FBXO31 FBXO45 FGF10 FOXP4 FRZB FSD1 FYTTD1 GBX1 GCLM GEMIN2 GFI1 GFPT1 GFPT2 GGT6 GINS4 GLO1 GMPS GNA14 GNB2 GNS GOLGA3 GPAT2 GPBP1 GPR12 GPR137B GREB1L GSTM1 GTF2E1 GTF3C2 GYG1 H2AC20 HAL HAUS6 HMGXB3 HOXC13 HS3ST2 HTRA1 IKBKB INTS2 IP6K2 IPO11 IRF2BP1 IRF5 ITGB4 ITPRID2 JAG1 JAM3 KCNA3 KCNN4 KDM7A KIF3B KIFAP3 KLHL36 KNTC1 LACC1 LBX1 LDLR LIPA LNPEP LNX2 LRR1 LSS LTN1 MADD MALT1 MANEA MAP3K13 MAP4K1 MAPKAP1 MCM8 MCU MDGA1 ME1 MGAT4A MICAL1 MPP7 MRE11 MRPS27 MSRB3 MT3 MTMR12 MTMR3 MTMR6 MVP MYO10 MYO7A MYOZ1 NAMPT NCOA2 NEFH NELFE NEMP2 NLRP9 NOD1 NOS2 NPTX2 NR1I2 NR4A1 NSMAF NT5C2 NUAK2 NUP188 ODF4 OLAH OLIG1 OMA1 ORMDL3 OSBPL10 OVGP1 OXR1 PABPC1L PAIP1 PAK6 PAMR1 PAPOLB PCNX1 PCOLCE2 PDE5A PDS5A PEX5 PFKFB1 PGAP1 PHTF2 PIGA PIP5K1B PLB1 PLXDC2 PLXND1 PNLDC1 POP7 PPA1 PPEF1 PPFIBP1 PPP1R18 PPP1R26 PPP3CB PRICKLE1 PRKAA1 PRKCQ PRMT6 PRPS2 PRSS2 PTCH2 PTRHD1 PVALB RAB11FIP5 RAB22A RAB23 RABL3 RACGAP1 RAD50 RAPGEFL1 RARRES1 RASL10A RBL2 RBM15B RCBTB2 REL RFFL RFWD3 RHBDF2 RHBDL2 RIMKLA RIPK2 RIPK4 RIT1 RNF141 RNF148 RPGR RPS6KA5 RSPO2 RWDD2A SANBR SAP130 SDC3 SESTD1 SETD1B SEZ6 SFMBT1 SH2B3 SH3RF1 SHCBP1 SHE SIK1 SIPA1 SLAIN1 SLC12A2 SLC17A4 SLC25A15 SLC30A4 SLC33A2 SLC37A3 SLC38A8 SLC40A1 SLC7A3 SLC9D1 SMARCD3 SMOC1 SMYD4 SNAI1 SNAPC2 SNX11 SPAG1 SPINK2 SPNS3 SRSF4 SSH2 STK38L STMP1 STOX1 STRADB STXBP6 SYN3 SYNRG TBC1D2B TBC1D8 TBCCD1 TBPL2 TDRD7 TDRD9 TFCP2 TFE3 THAP1 TMCO2 TMED8 TMEFF1 TMEM163 TMEM198 TNFRSF10A TNK1 TNKS2 TNS2 TPST2 TRIM32 TRIM9 TTC39C UBR3 UNC119 USP2 USP44 UTP15 VCPIP1 VSTM2A VWA8 WDR13 WDR17 WDR3 WDTC1 WIPF2 WLS WNK2 WTIP WWOX XPO6 XRN1 YPEL3 YTHDF1 ZCCHC14 ZFP90 ZFYVE1 ZGLP1 ZKSCAN1 ZNF112 ZNF23 ZNF451 ZNF541 ZP3 ZP4 ZZEF1

Column: 12864_2014_6433_MOESM14_ESM.xls-Sheet1-Unnamed_3
Genes (1411): AADAT AAGAB ABCC2 ABCG8 ABL2 ABLIM3 ABRAXAS2 ACACA ACADS ACADSB ACAP2 ACCS ACO1 ACOT9 ACP6 ACSL5 ACSS3 ACTR6 ACVR2A ADAM17 ADAMTSL1 ADAR ADCY3 ADGRG2 AFG3L2 AGAP1 AGK AHR AIDA AKT1S1 ALDH1A1 ALDH8A1 ALG14 ALKBH3 ALKBH5 ALS2 ALX1 AMBRA1 AMER1 AMN1 ANAPC10 ANGEL2 ANGPTL6 ANK2 ANKRD13A ANKRD17 ANKRD49 ANO10 ANO5 ANTXR2 AP1G2 AP3B2 AP3M1 AP3M2 AP3S1 APPL1 ARAP3 ARF1 ARFGEF2 ARFGEF3 ARHGAP22 ARHGAP24 ARHGAP25 ARHGAP27 ARHGEF12 ARHGEF3 ARHGEF38 ARID1B ARID5A ARL13A ARL15 ARL6 ARMC2 ASB8 ASNS ASPHD2 ASPN ASTN2 ASXL2 ATG2B ATG4A ATG5 ATG9A ATL3 ATOH7 ATP10B ATP12A ATP2B4 ATP2C1 ATP8B1 ATP8B4 ATPSCKMT ATXN2 ATXN7 ATXN7L2 B3GALNT2 B3GALT1 B4GALT5 BACH1 BAG2 BAG4 BAIAP2 BAZ2B BCAP29 BCKDK BCL2L11 BCL7B BHMT BLMH BLZF1 BNC1 BNC2 BOD1 BORCS5 BRD3 BRD9 BRINP2 BRIP1 BSX BTBD19 BTBD9 C2CD3 C5 C7 CA3 CA6 CACNA1E CADPS CALCOCO2 CALCR CAMK2D CASC3 CASD1 CASR CATSPERD CAVIN3 CBLL1 CBX8 CC2D1A CCDC112 CCDC121 CCDC146 CCDC149 CCDC166 CCDC43 CCDC50 CCDC61 CCDC69 CCDC85B CCDC91 CCDC92 CCL25 CCNB1IP1 CCNG2 CCNI2 CCNL2 CCSER1 CD164L2 CD276 CD72 CDC23 CDC25B CDC25C CDC42 CDC6 CDCA2 CDK13 CDK14 CDK5 CDK8 CDKL1 CDKN1B CDX1 CELF6 CENPQ CEP112 CEP128 CEP250 CEP55 CEP72 CEP85L CEP97 CERKL CERS3 CFAP97 CFL2 CGAS CHAC1 CHAF1A CHAMP1 CHD7 CHIC2 CHL1 CHM CHML CHMP7 CHN2 CHPT1 CHST12 CHST4 CHST6 CHUK CIAPIN1 CIP2A CKAP2L CLDN18 CLDND1 CLEC16A CLEC4F CLGN CLIC4 CLIC6 CLIP4 CLN5 CLOCK CLPP CLPTM1L CLTB CLU CMTM8 CNOT10 CNOT2 CNOT3 CNOT4 CNST CNTLN CNTNAP2 CNTRL COBLL1 COLEC12 COMMD8 COPS7A CORIN COX6B2 CPA1 CPAP CPEB1 CPEB2 CPN1 CPTP CREB1 CREB3L4 CREB5 CREBBP CREBL2 CRHBP CRTC1 CRY1 CRYBG3 CSNK1D CTNND2 CUL5 CUL7 CWC27 CYP19A1 CYTH1 CYTH3 DAB1 DAB2IP DAG1 DBF4B DBX2 DCAF12 DCAF7 DCLRE1C DCTD DCUN1D1 DDAH2 DDX20 DDX23 DEDD DEF8 DENND10 DENND1A DENND1B DENND4A DEPDC1 DEPDC1B DERL2 DGKI DHRS1 DHX29 DHX35 DISP1 DLGAP4 DLST DMAC2L DMRT2 DMXL1 DMXL2 DNA2 DNAAF4 DNAH11 DNAJA2 DNAJA4 DNAJC13 DNAJC21 DNAJC6 DNAJC9 DNAL1 DNAL4 DOCK3 DOCK6 DPH2 DPH5 DPH6 DPP10 DPP4 DPP9 DRC1 DRC2 DRC7 DRC9 DSCC1 DSN1 DTNB DTWD2 DTX2 DUS1L DVL1 DYM DYNC2LI1 DYNLL1 DYNLL2 DYNLT2B DYRK1A DYRK2 DYSF ECHDC2 EEF1AKMT3 EFTUD2 EGR4 EHD3 EIF1B EIF3A EIF4E ELAPOR2 ELF1 ELK3 ELL ELL3 ELMO2 EMILIN1 EML4 ENDOG ENDOV ENPP1 ENTPD6 EPB41 EPB41L4A EPS15 ERCC2 ERCC3 ERN1 ESD ESR2 ESRRG ETS1 ETV6 EXO1 EXOC2 EXOSC8 EXPH5 EXT1 EXTL3 EYA3 FAM114A2 FAM149A FAM149B1 FAM47E FAM81A FANCL FANK1 FBN1 FBXL14 FBXL17 FBXO22 FBXO3 FBXO38 FBXO7 FBXO8 FBXW8 FEZ1 FEZ2 FGB FGF2 FGR FHIP1B FHIT FIGLA FILIP1L FIP1L1 FKBP7 FKTN FLOT1 FMN1 FMNL2 FN3K FN3KRP FNDC3A FOXM1 FOXN1 FOXR1 FRA10AC1 FREM1 FRG1 FRMD3 FRMD4B FRMD5 FRS3 FRY FSD1L FUCA2 FYN FZD4 FZD5 GABRA3 GABRB2 GABRG1 GALK2 GALNT1 GALNT13 GALNTL6 GARRE1 GAS2L2 GAS7 GATB GBX2 GCC1 GDAP2 GDF3 GDI2 GGCT GHDC GIGYF2 GJA4 GJA8 GJC1 GJD2 GK GK2 GKAP1 GLIS3 GMEB1 GMPPA GMPR2 GNA12 GNAQ GNB5 GNG12 GNG13 GNL1 GOLGA1 GOLGA7 GOSR1 GOT2 GPAA1 GPBP1L1 GPC3 GPR107 GPR137 GPR158 GPR160 GPR21 GPR22 GPR45 GPR84 GPRC5A GPRC5D GRAMD1B GRAP2 GRHL3 GRHPR GRINA GRK3 GRM7 GSE1 GSK3A GSK3B GSTM3 GTF2A2 GTF2E2 GTF2F2 GTF2IRD2 GTF3A H2BC18 HAGHL HAS2 HAUS1 HAUS3 HCFC1 HDGFL2 HDGFL3 HEATR1 HEATR5B HECA HELB HELQ HERC3 HEXD HHIP HIF1A HIP1R HIPK1 HMBOX1 HOMER1 HOOK3 HOXA3 HOXA4 HOXB2 HP1BP3 HPDL HRH1 HSD17B4 HSDL2 HSPA1A HSPA1L HSPA2 HTR2B HVCN1 HYCC2 HYLS1 IBTK IER3IP1 IFI16 IFT46 IFT74 IFT81 IGF1R IGFBP3 IGSF22 IKZF2 IL1R2 ILDR2 INO80D INPP1 INTS10 INTS12 INTS6 IP6K1 IQCH IRF2BPL IRF6 ITCH ITGA10 ITGA4 ITGA6 ITGA9 ITGAE ITGB5 ITPKC ITPR1 IWS1 JAZF1 JKAMP KAT6A KAT7 KCMF1 KCNA4 KCNE1 KCNH5 KCNJ3 KCNK1 KCNN3 KCTD10 KCTD9 KDM4C KDR KDSR KIAA1328 KIAA1958 KIF23 KIF24 KIF3C KIT KLF2 KLF7 KLHDC1 KLHL11 KLHL42 KLHL8 KRIT1 KRT25 KTN1 L3MBTL3 LCOR LCP2 LDHA LDHC LEFTY2 LEMD3 LENG1 LEO1 LHFPL3 LHX8 LIMCH1 LIN37 LIN54 LIN7A LINS1 LIPT2 LIX1L LMAN2L LMBR1 LMBRD1 LMBRD2 LMTK2 LMX1A LNPK LNX1 LPXN LRCH1 LRCH3 LRRC8A LRRC8C LRRC8E LRRCC1 LRRFIP2 LTBP1 LTBR LTO1 LTV1 LYPD1 LYRM1 LYST MACC1 MACO1 MAD2L2 MAGI2 MAGI3 MAML3 MAN1C1 MAP1A MAP2K3 MAP2K4 MAP4K2 MAPDA MAPK1 MAPK10 MAPK3 MAPK4 MAPKBP1 MARK4 MASTL MAU2 MB21D2 MBNL1 MBNL3 MBOAT1 MCM3 MCTP2 MDC1 MDM2 MDM4 MECOM MECP2 MED1 MED17 MED18 MED24 MED7 MEF2A MEGF10 MEGF9 MEMO1 MEPCE METAP1D METTL14 METTL8 MFF MFN1 MFSD11 MGAT5 MINK1 MIOS MKI67 MKS1 MLH1 MLLT3 MMS22L MNAT1 MND1 MOB1A MOB3A MON2 MORN2 MOSPD2 MPHOSPH8 MR1 MRAP2 MRC2 MRGPRX2 MROH1 MRPL32 MRPS18C MRPS31 MRRF MRTFB MS4A1 MSRB2 MTUS1 MUS81 MXD1 MYBL1 MYF6 MYH15 MYH2 MYH4 MYLIP MYO16 MYO1F MYO1H MYO5B MYO9A MYOC MYOZ3 MYSM1 MZT2B NAA20 NABP1 NAPSA NAT10 NAV3 NCAPD3 NCAPH NCBP1 NCK1 NDE1 NDEL1 NDST2 NDUFAF1 NDUFV2 NEBL NEFL NEGR1 NEIL2 NETO1 NF1 NFATC2 NFATC4 NFXL1 NHERF4 NHLRC2 NHS NIP7 NIPAL2 NISCH NIT1 NKAIN2 NKX2-2 NLN NLRC5 NLRP1 NLRP5 NLRP8 NME7 NOBOX NOL4 NOTCH2 NOTO NPHS1 NPNT NR1D1 NR1H3 NR3C2 NR6A1 NRCAM NRK NSD3 NSUN3 NT5DC1 NUB1 NUCB2 NUDT16L1 NUDT2 NUDT22 NUDT6 NUP54 NUP93 NUSAP1 NVL NXN OCEL1 ODAD3 OFD1 OGDHL OGFOD2 OLFM4 OLFML1 OLFML2A OMG ORC4 OSBP2 OSBPL2 OSBPL6 OTULINL OVCH1 OVOL1 P2RX1 P2RY14 PACS1 PADI6 PALM2AKAP2 PALM3 PANK3 PAQR3 PARN PARP9 PATL2 PATZ1 PAXIP1 PCCA PCDH9 PCDHB1 PCDHB13 PCDHB5 PDE3A PDE6C PDE6D PDHA1 PDK2 PDLIM5 PDP1 PDPK1 PDRG1 PDXP PELI2 PELO PER1 PEX2 PEX3 PFN2 PGS1 PHACTR3 PHC3 PHF14 PHF21A PHF8 PHKA2 PHLDA2 PHLDB1 PHLDB2 PHYHIPL PIGP PIK3C2B PIK3R1 PIK3R2 PIKFYVE PILRA PIR PISD PITRM1 PITX3 PIWIL3 PJA2 PKNOX1 PKP4 PLA2G4D PLA2G7 PLAG1 PLCD4 PLCG1 PLCL2 PLEKHA6 PLEKHA8 PLEKHG1 PLEKHM2 PLEKHM3 PLEKHO1 PLK1 PLRG1 PMS1 PNISR PNPLA8 POLD3 POLI POLK POLM POLR3C POU2F1 POU2F3 PPM1M PPOX PPP1R12C PPP1R37 PPP1R3C PPP1R9A PPP2R2B PPP4R4 PRAF2 PRDM1 PRDM5 PRDM6 PRELID2 PRIM2 PRKAA2 PRKAB2 PRKAG1 PRKG1 PRKRIP1 PRPF18 PRPF4 PRPF6 PRR19 PRSS58 PRTG PSD4 PSEN1 PSIP1 PSMD12 PSME3IP1 PTCH1 PTEN PTPN14 PTPRD PTPRJ PTPRM PTPRS PUS7L PXMP2 QPCTL QRICH2 RAB10 RAB21 RAB2B RAB32 RAB3IP RAB40C RAB8B RABEP1 RAD17 RAD18 RAD52 RAET1E RALBP1 RAMAC RANGRF RAPGEF1 RARA RARS1 RASD2 RASGEF1B RASL12 RASSF3 RAVER2 RAX2 RBBP5 RBBP8 RBFOX2 RBM7 RBMX2 RBPMS RCAN3 REV1 REXO1 RFC5 RFK RFX3 RGS10 RGS2 RGS22 RHBDD1 RHBDF1 RIBC1 RIOK1 RLIM RMDN3 RMND5B RND1 RNF103 RNF139 RNF144B RNF166 RNF17 RNF20 RNF207 RNF216 RNF25 RNF31 RNF8 RNPEPL1 ROBO2 ROCK1 RORA RPAP1 RPL12 RPL7L1 RPS21 RPS6KA3 RRAS2 RRP8 RRS1 RSBN1 RSU1 RUFY2 RUNDC1 RYBP RYR1 RYR2 RYR3 S100B SAAL1 SACK1A SACK1D SALL2 SAMD12 SAMD4B SAR1B SARM1 SATB1 SBDS SCAMP1 SCAPER SCN9A SCYL3 SDK1 SDR42E1 SEC14L1 SEC14L2 SEC16B SEC22A SEC22C SEC24D SEC31B SEC62 SELPLG SEMA4G SENP1 SEPSECS SERPINE1 SETDB2 SF3A1 SFXN4 SGTA SH2D2A SH3GL2 SH3GLB1 SHOC2 SHOX2 SHPRH SIAH1 SIDT2 SIX1 SKIC3 SLAIN2 SLBP SLC10A4 SLC12A7 SLC16A10 SLC16A2 SLC17A1 SLC17A3 SLC17A7 SLC17A8 SLC19A2 SLC25A17 SLC25A24 SLC25A27 SLC26A9 SLC2A4 SLC30A7 SLC35B4 SLC47A1 SLC49A3 SLC4A1AP SLC4A4 SLC51B SLC5A2 SLC67A2 SLC6A5 SLC7A1 SLC7A7 SLC8A1 SLC8A2 SLC9B2 SLCO3A1 SLIRP SLIT3 SMAD2 SMARCA2 SMARCAL1 SMC1A SMG7 SMURF2 SNAP91 SNIP1 SNRK SNRNP27 SNRNP35 SNX25 SNX30 SNX9 SOCS1 SOCS4 SOD2 SOHLH2 SOS2 SOX13 SP3 SP4 SPAG17 SPAST SPATA22 SPATA24 SPATS1 SPATS2 SPEG SPESP1 SPIRE2 SPOP SPRED2 SPRY1 SQOR SRBD1 SRGAP1 SSBP2 SSBP4 SSC4D ST3GAL2 ST6GAL1 ST7L STAG3 STAM2 STK10 STK24 STK26 STK3 STK31 STMN2 STRIP1 STX17 STX18 STX6 STXBP3 SUGT1 SUMO1 SUN5 SUPT20H SUPT7L SVEP1 SVIL SVOPL SWAP70 SYNJ2BP SYT16 SYT17 SYTL2 SYTL3 SYTL5 TADA1 TAF1B TAFA1 TANC2 TANGO6 TAPBP TAX1BP1 TBC1D10A TBC1D25 TBC1D8B TBC1D9B TBCEL TBX21 TCEA2 TCEAL4 TCF3 TCF7L2 TCP11 TDP1 TDRD1 TDRD10 TEK TEKT1 TENM2 TET2 TFAP2B TGFBR2 TGIF1 THBS1 THOP1 THRA THSD7A THYN1 TIMELESS TLE4 TLE6 TLN2 TLR3 TM2D2 TM7SF2 TMCC2 TMEM106A TMEM106B TMEM140 TMEM167A TMEM178A TMEM185B TMEM196 TMEM209 TMEM231 TMEM278 TMEM35B TMEM45A TMEM52 TMEM63B TMEM74 TMTC4 TNFRSF1A TNFSF13 TNFSF9 TOMM22 TOMM34 TOMM70 TOP1 TOPORS TOR1AIP2 TOX3 TP53BP1 TPCN1 TPI1 TPMT TPPP3 TRAF3IP3 TRAM1 TRAM2 TRAPPC11 TRAPPC9 TRIM24 TRIM3 TRIM52 TRIM6 TRIM68 TRIO TRIP4 TRPC7 TSEN15 TSEN2 TSKU TSLIG3B TSPAN13 TSPAN19 TSPAN33 TSSK4 TSTD2 TTBK2 TTC1 TTC19 TTC21B TTC23L TTC24 TTC39A TTC7A TTC9C TTF2 TTI1 TTK TTLL4 TTLL9 TTN TUBGCP5 TVP23A TWIST1 TXNIP TXNL4B UBA6 UBA7 UBE2G1 UBE2Q1 UBE2Q2 UBE2R2 UBE3B UBN1 UBN2 UBOX5 UBTF UBXN4 UBXN7 UCHL3 UFM1 UGGT1 ULK4 UNKL UPRT USF1 USF3 USP21 USP30 USP34 USP35 USP36 USP40 USP42 USP8 UXS1 VAMP7 VASH1 VAT1L VAV3 VDAC3 VEGFC VEZF1 VHL VLDLR VPS26B VRK1 VRK3 WASHC5 WBP11 WDFY3 WDPCP WDR41 WDR48 WDR54 WDR55 WDR70 WDR75 WDR91 WFDC3 WIF1 WIPI1 WIZ WNK1 WNT10B WNT2B WNT5A WRN WT1 XPNPEP3 YBX2 YIPF4 YWHAG ZAR1 ZBED6 ZBTB16 ZBTB22 ZBTB37 ZBTB38 ZBTB39 ZBTB40 ZBTB6 ZC3H18 ZC3HAV1L ZCCHC7 ZCWPW1 ZDHHC13 ZEB1 ZFAND3 ZFAND6 ZFAT ZFP36L1 ZFP69 ZFP91 ZFPL1 ZFTRAF1 ZHX1 ZIM2 ZMAT4 ZMYM2 ZMYM5 ZNF135 ZNF143 ZNF18 ZNF181 ZNF184 ZNF2 ZNF22 ZNF226 ZNF236 ZNF256 ZNF260 ZNF263 ZNF268 ZNF274 ZNF280B ZNF282 ZNF286A ZNF304 ZNF318 ZNF32 ZNF335 ZNF346 ZNF362 ZNF367 ZNF37A ZNF384 ZNF385B ZNF397 ZNF398 ZNF415 ZNF419 ZNF445 ZNF507 ZNF512 ZNF518A ZNF518B ZNF524 ZNF526 ZNF529 ZNF569 ZNF583 ZNF599 ZNF622 ZNF623 ZNF696 ZNF7 ZNF836 ZNF862 ZNHIT2 ZSCAN12 ZSCAN29 ZSCAN31 ZYG11A

Column: 12864_2014_6433_MOESM14_ESM.xls-Sheet1-Unnamed_4
Genes (184): AARSD1 ABHD13 ACOT8 ACVR2B ACY1 AHCYL1 ALOX12 AMT ANKFY1 AOAH AP1G1 APBA3 APOL3 ARL6IP1 ATF3 ATF7 ATG4D ATP23 ATXN7L3B B3GNT2 B3GNT9 BAD BCS1L BIRC5 C3 CADM3 CAMK2N2 CCNC CCT3 CCT7 CDKN1A CEP104 CFB CHD1L CHD8 CNGB3 CNOT8 CSKMT CTNNA3 DDB2 DDX28 DDX39B DDX47 DDX55 DHPS DNAJB5 DPYSL2 EBNA1BP2 EEF1AKMT1 EEF2KMT EIF2B5 EIF4ENIF1 EIF5A EIF6 ELAPOR1 ETFRF1 EXOSC5 FAM78A FBL FBXO47 FBXW4 FCHO2 FLOT2 GGPS1 GNAO1 GPNMB GPX5 GUCY2C HCN2 HDDC2 IFT122 IL33R ITGA2B KCNT1 KIAA1217 KPNB1 LMNA LPCAT3 LRRC10B LRRC30 LSR LYSMD1 MAMLD1 MAP3K12 MARVELD1 MAX MBD3 MCAT MCRIP2 MEA1 MED28 MED29 MORC2 MRPL10 MRPL2 MRPL22 MRPL28 MRPS18A MRPS2 MTHFD2L MYCL NAPB NCKAP1L NCOR1 NDUFA6 NHSL3 NOP56 NOSIP NPLOC4 NT5DC4 P4HB PA2G4 PACSIN1 PDZK1 PEX13 PEX19 PFKFB4 PGR PNP POC1A POLR3B PORCN PPM1G PRPF19 PRPF31 PRUNE1 PTPN18 PUSL1 RAB34 RBM4 RIC8B RNF11 RNF40 RP9 SAP30BP SATB2 SCAMP3 SCNM1 SELENON SERTAD3 SEZ6L2 SLC12A5 SLC39A3 SLU7 SMAP2 SMURF1 SNRPB SNU13 SRR SRRD STK11IP STRC SUPT4H1 SURF1 SYNJ1 SYVN1 TASOR2 TIMM22 TIMM9 TINF2 TIPE1 TLK1 TMEM150A TOMM20L TOMM40 TRAPPC5 TRIM26 TTC4 TUFM UBE2C ULK1 USF2 UTP4 VWA5B2 WASF2 WDR24 WDR45 WDR46 YARS1 YIPF3 ZBTB9 ZNF461 ZNF771 ZRANB1

Column: 12864_2014_6433_MOESM14_ESM.xls-Sheet1-Unnamed_5
Genes (476): ABHD17B ABI3 ACTL7A ADAM11 ADAM23 ADAT2 ADGRL3 AGBL3 AGBL5 AGPAT2 ALKBH8 AMD1 ANGPT1 ANKHD1 ANKRD35 ANKRD39 ANKRD53 ANKRD61 ANKRD63 ANKZF1 APBA1 APCDD1 APOF APRT ARGFX ARHGAP26 ARHGEF40 ARHGEF6 ARL4D ARMC5 AS3MT ASB1 ASB3 ASCL1 ASIC1 ASPH ATF4 ATF5 ATF7IP ATG13 ATN1 ATP6V1C2 ATXN2L AURKB AXL BABAM1 BCL6 BLVRB BNIPL BRAF BRWD3 BUB3 CACNA1A CACNB3 CAD CALB1 CAP2 CAPN3 CARD6 CASP3 CATSPER2 CATSPERB CBLN2 CCDC126 CCDC150 CCDC30 CCDC40 CCT6B CD44 CDK2 CDK20 CDK5R2 CDKN2C CDS2 CELSR2 CENPC CENPP CEP350 CFAP57 CHMP6 CHST3 CISD3 CIST1 CLCN4 CLDN7 CLP1 CLSTN1 CNOT6 CNR2 COA8 COG8 COQ10A CPQ CRAT CRIM1 CSMD2 CSMD3 CSTA CTNNBL1 CTTNBP2NL CUL1 CYP1B1 CYP26A1 CYP2U1 DCDC1 DDX39A DDX49 DENND2B DHODH DIABLO DIS3L DMRTC2 DNAI2 DNAJB1 DNAJC14 DNM2 DOC2A DPAGT1 DUSP16 EDC3 EIF2B1 ELF4 ELL2 ELOA EMD ENSA EPM2A EPM2AIP1 EPN3 EXOSC3 FAM114A1 FANCE FASTKD1 FBXL15 FBXL20 FBXO48 FER1L5 FGD5 FICD FILIP1 FKBP1B FLAD1 FMNL3 FOXRED1 FUT1 FYB1 FZD9 GABRB1 GAD1 GAPDHS GARNL3 GATC GEMIN6 GEMIN7 GFAP GFRA2 GIPR GLT8D1 GNAT1 GNL2 GOLT1A GPATCH4 GPKOW GPR63 GRP GSDMB GTF2F1 GTF3C1 GTF3C4 GTF3C6 GUCY2D GZMA H1-3 H2AC11 H2AC14 H2BC15 H2BC5 HABP2 HARBI1 HGS HHATL HNF1B HOXD11 HSPBP1 HTR1D IGF2BP2 IL2RG IL5RA IMPACT IMPG1 INO80E INPP5D INTS7 INTS8 IRF1 IRS4 IRX5 IST1 JAK3 JAM2 JAML KANSL2 KASH5 KCNH7 KIAA1191 KIF22 KLF17 KLHDC4 KLHL15 KPNA2 KPNA4 KRABD2 L3MBTL2 LAMP3 LARS2 LIAS LRP4 LRRC17 LRRC39 LRRC42 LRRC57 LRRC71 LRRN4 LSM1 LSM5 LYSMD3 MAK16 MANSC1 MAP2 MAPK14 MAST3 MBD3L3 MED12 MED12L MED27 MED30 MED9 MEN1 MFSD2A MIA MICAL3 MKNK2 MLKL MLLT6 MLXIP MMD2 MOAP1 MOK MRGPRD MRPL20 MSL2 MSMP MYH7 MYL6B NAIP NCAM2 NCAN NDRG1 NDST1 NICN1 NINJ1 NIPAL1 NIPBL NLRP12 NOL12 NOP10 NPM2 NR1I3 NRF1 NSRP1 NSUN4 NUDT17 NUP42 NUP50 OASL OR7G1 PANK4 PARD3 PARD6A PCDHB14 PDCD11 PDE12 PDIA6 PGPEP1 PHACTR1 PHF23 PHYHIP PHYKPL PIF1 PIGW PIH1D1 PIP4P1 PIPOX PITPNM2 PNKP PNPT1 POFUT3 POLE3 POLH POLR1A POLR1E POLR3D PPAN PPIG PPM1H PPP1R10 PPP2R2A PPRC1 PQBP1 PRICKLE2 PRMT5 PROCR PRR11 PTPN1 PYGO2 RAD51 RASEF RASGRP1 RASGRP2 RASSF2 RASSF5 RBM18 RBMS2 RC3H1 REEP2 REEP5 RFXANK RIPOR2 RND2 RNF220 RNF43 RPF2 RPL23A RPS19 RPS26 RRAS RSPH3 RSPH9 RSRC1 RTN2 SACK1G SARNP SASH3 SAT1 SCG3 SDS SELE SERINC4 SERPINB12 SERPINB9 SFXN1 SH2D3C SKOR2 SLA SLC15A2 SLC17A2 SLC18A1 SLC1A5 SLC23A2 SLC25A12 SLC25A14 SLC25A23 SLC25A25 SLC25A28 SLC25A38 SLC35A2 SLC46A2 SLC5A12 SLC9A1 SLX9 SMAD3 SMYD5 SNAP47 SNTA1 SOCS7 SPAG4 SPAG5 SPATA21 SPDYC SPSB3 ST6GALNAC2 STAP1 STAT1 STX5 SUSD6 SYNCRIP SYTL4 TAF8 TBC1D10B TBXAS1 TCF20 TCHH TES TEX15 TEX264 THAP10 THAP6 THAP8 THG1L TMC4 TMEM101 TMEM179B TMEM184C TMEM200C TMEM212 TMEM25 TMEM37 TMEM53 TMIGD2 TMOD4 TNC TNFRSF13B TP53I3 TRAIP TRIM42 TRIM43B TRMT13 TRPM6 TRPM8 TSC22D1 TSLIG3A TSR1 TULP3 UBA3 UBLCP1 UBQLN1 UBR5 UCK2 UHMK1 UNC13A UNC13B UQCC1 USP11 USP50 USP54 UXT VCAM1 VCPKMT VIM VSIG10L WDFY2 WDR37 WDR38 WDR74 WDR83 WHAMM WIPI2 WNT11 WRAP53 YJU2 YJU2B ZBTB41 ZBTB8B ZC3H10 ZC3HC1 ZFAND4 ZMPSTE24 ZNF114 ZNF133 ZNF227 ZNF276 ZNF280C ZNF432 ZNF582 ZNF592 ZNF641 ZNF668 ZNF677 ZNF704 ZNF805 ZNFX1 ZNHIT1 ZPR1 ZRANB2 ZSCAN20 ZSWIM7

Column: 12864_2014_6433_MOESM14_ESM.xls-Sheet1-Unnamed_6
Genes (172): AARS1 ABCG2 ACAT1 ACOT4 ACSL4 ADAMTS3 AFAP1 AFM AFTPH AK5 AK7 AKAP12 ALAS2 ALDH6A1 AP1S3 APPL2 ARG1 ARL10 ATP13A3 ATP2A2 ATP6V1A BCKDHA BMP2 BPTF C2CD2 CAPN2 CASP7 CCDC39 CCNT2 CD38 CD4 CD59 CD86 CDCA7L CEBPG CEP95 COL24A1 COMMD10 CPNE8 CRY2 CRYZ CSRNP1 CTNS CWF19L1 CYCS DAPP1 DCAF10 DNAJC10 DNASE1L3 DNM1L DPEP3 ECHDC1 EEF1A1 EEF1AKMT2 EFR3A EIF4A2 EMC4 EME1 ENC1 ERICH1 FAM161B FBXO28 FBXO42 FER1L6 FGF1 FHIP2A GIN1 GLIS1 GNB4 GNG2 GOLGB1 GPR171 GSPT2 GSTO1 GZMB HERC4 HNRNPA3 HNRNPH2 HNRNPLL HSBP1L1 HSPA13 IGSF5 ING2 INTS13 IPO7 ITGB1BP1 ITSN1 KCNRG KCTD1 KDELR2 KDM4A KDM6A KIAA2013 KIRREL3 KLHL40 KMT5A KPNA3 LMAN1 LRATD2 LTA LYG2 MAP3K8 MAP4 MAPK1IP1L MBTD1 MCEE MET METTL25B MIB1 MME MMP28 MRPL57 MTO1 MYCN MYH9 N4BP2 NARS2 NEXN NKIRAS1 NOC3L NPAT NRP1 NUP210L OXCT1 PCF11 PHACTR4 PIAS3 PIGM PKN2 PPP1R36 PPP2R3A PRICKLE3 PRKCI PSMD14 PTGR2 PTPRE RAB20 RAPGEF2 RECK RNF6 ROCK2 RPP14 RTN4 S1PR1 SASH1 SDCCAG8 SLC24A5 SLC6A8 SMO SPATS2L STAMBP STRBP SUFU TAF11 TIMM17B TLCD5 TMEM220 TMOD3 TNFSF15 TOB2 TRA2A TUT4 TXNDC17 UBE2J1 UGP2 VSTM1 YEATS4 YIPF6 YWHAE ZBTB20 ZDHHC20 ZER1

Column: 12864_2014_6433_MOESM14_ESM.xls-Sheet1-Unnamed_7
Genes (90): ABCB4 ACO2 ADGRD1 ADGRG6 AHSG ALDOB ART3 ASIC2 BBS10 BRF2 BSDC1 BTF3L4 CASKIN1 CDC14A CDK12 CENPA CHAF1B CNKSR3 COQ8A DACT2 DCAF17 DCTN4 DDI2 DDX24 DZANK1 F13A1 FOXC2 FOXK2 GPX8 H1-0 HOXC9 JAKMIP2 KCNAB1 KCNE5 KCNJ10 KCNMB3 KCTD18 KRT10 LAMTOR5 LGALS9 LRIF1 LRRC20 LRRC34 LUZP2 M6PR MAN1A2 MAP3K2 MRPL13 MTMR7 NAA38 NOX1 PABIR1 PAOX PAQR5 PPIP5K1 PRPH2 PSTK PTPRB R3HDM1 RAB7B RBM33 RCOR3 RFC3 RRP7A SDC2 SERTAD4 SLC39A2 SLC6A1 SLF2 SMPDL3B SS18L2 STAC STX11 TATDN2 TBC1D23 TCHP THBS2 TNKS TNP2 TTC33 UBL7 VAPB YTHDC1 ZBTB4 ZC3H7A ZFYVE26 ZNF189 ZNF407 ZNF596 ZNF644

Column: 12864_2014_6433_MOESM14_ESM.xls-Sheet1-Unnamed_8
Genes (258): AAAS ABITRAM ADPGK AMER2 ANKRD50 APC APOBR APTX ARHGEF1 ARHGEF9 ATAD3A ATP2A1 ATPAF1 AVPI1 BAZ2A BCAS3 BCL2L13 BRMS1 BYSL CAPN10 CCNK CDC37 CDC42EP3 CEP83 CHCHD5 CHTF18 CIAO3 CIMIP2B COA4 COL9A2 COMMD5 COX11 COXFA4L2 CSPG5 CTXN1 CXCL14 CYP4A22 DAZAP2 DBI DCTPP1 DDX19A DIMT1 DNAJC17 DNAJC3 DNASE1 DNHD1 DOHH DPYSL3 DSG3 DUOXA2 DUS3L DUSP23 E2F4 EED EIF1AY ELF2 ELOVL6 EMC9 EMG1 ENHO ENO3 EPHA1 ERAP1 ESRRB EVA1B FBXL2 FKBP11 FSCN1 FYCO1 GABARAPL2 GALNT16 GCSH GNAL GPANK1 GPD1 GPR151 GPR153 GPR161 GPR62 GRIN3A GSTZ1 HABP4 HEXIM2 HEYL HLCS HM13 HOXA10 HOXA11 HOXB3 HOXB4 HOXD10 HSD3B7 IBA57 ICAM3 IFNAR1 IL27 IL6R IMPA1 IMPDH1 ING4 IQCC ITPK1 ITPRIP JCAD KAT5 KCNH3 KCTD17 KCTD19 KLF13 KLHDC8B KRTDAP LARGE1 LRIG2 LRP8 LUC7L2 LUZP1 LYPD3 MAP3K3 MCC MCRS1 MGAT4B MKRN1 MLEC MLST8 MOCS1 MPDU1 MPST MPZ MRM3 MRPL3 MRPL47 MRPL58 MRPS23 MRPS5 MTFMT NAGPA NLRC4 NOP16 NPPB NSMCE2 NTNG2 OAZ2 OPTN OTUD3 OVOL2 P3H4 PABPC4 PAQR4 PARM1 PCDH10 PCED1B PCIF1 PDCD5 PDE6B PDSS2 PEX10 PFDN2 PGP PHLDA1 PITPNB POFUT2 PPA2 PPM1E PPP2R5D PRAP1 PRKCSH PRMT3 PRPF40B PRSS53 PSKH1 PSMC4 PTGES PYGB RAB5B RABIF RANGAP1 RASSF1 RGS20 RIPOR1 RNF121 RNF122 RNF138 RNF41 ROBO3 ROBO4 RPS6KA1 RPS6KB2 RPUSD1 RRM2 SAMD4A SAYSD1 SDAD1 SELENOS SFT2D3 SGPP1 SHCBP1L SHF SHMT2 SIGMAR1 SKIL SLC25A35 SLC30A2 SLC35F2 SLC39A1 SLC44A3 SMAD6 SMARCD2 SNAP25 SNRNP25 SOX2 SPA17 SPATA9 SPDEF SPR SPRY4 SPTAN1 SPTBN2 SPTLC3 SREBF1 STARD3NL SYDE1 SYNPO2 SYT14 TAPT1 TATDN1 TBC1D2 TEAD4 TELO2 TGFBI TGM2 THAP7 THSD1 TMEM218 TNRC18 TRIB2 TRIM63 TRIOBP TRIP10 TSFM TTLL3 UNG UQCRH VASH2 VEZT VIPR1 WDR18 WNT8A XPA ZCCHC17 ZCCHC4 ZFP64 ZHX3 ZMYND19 ZNF142 ZNF48 ZNF513 ZNF850 ZSCAN2

Column: 12864_2014_6433_MOESM14_ESM.xls-Sheet1-Unnamed_9
Genes (880): A2M A2ML1 AASS ABCA3 ABCB6 ABCB8 ABCC5 ABHD11 ABHD12 ABHD14B ACAD9 ACIN1 ACOX3 ACRV1 ACSF2 ACSL6 ACTB ACTG1 ADAM19 ADAMTS4 ADCK2 ADGRL2 AGGF1 AGTRAP AIFM2 AKAP13 ALAS1 ALDH16A1 ALDH1L2 ALDH4A1 ALDOA ALG9 ALS2CL AMDHD2 AMOTL1 ANKRD13D ANKRD26 ANO6 ANXA2 ANXA3 ANXA6 ANXA8L1 AP2A1 AP2S1 AP3S2 AP4S1 APBB1 APEH ARF3 ARFIP2 ARHGEF16 ARL2 ARL2BP ARL3 ARL4C ARMC6 ARPC3 ARPC4 ARVCF ASB7 ASRGL1 ASXL1 ATG16L1 ATOX1 ATP13A2 ATP1A1 ATP5IF1 ATP5MC2 ATP5ME ATP5PF ATP6V0A4 ATP9B ATXN10 AUP1 AZGP1 B3GALT4 B3GAT3 B3GNT3 B3GNT8 BAHD1 BCKDHB BEND5 BFSP1 BICDL1 BIVM BLOC1S1 BLOC1S6 BORCS8 BSG BSPRY BTBD3 CA13 CALM1 CALM2 CALML5 CAPG CAPNS1 CAPZB CARHSP1 CARM1 CARNS1 CARS2 CAV1 CBLC CBY1 CCDC28B CCDC51 CCDC68 CCDC9 CCL26 CCND3 CD9 CDC123 CDC20 CDC42EP4 CDC42EP5 CDH17 CDK11B CDK3 CDK4 CFI CGN CHCHD10 CHCHD3 CHEK2 CHFR CHMP1A CHMP4A CHPF CHRM4 CKMT1B CLDN3 CLIC1 CLIC3 CLN3 CLN6 CLN8 CNDP2 COG7 COL7A1 COMMD1 COMMD7 COMMD9 COMT COMTD1 COPE COPG1 COPS6 CORO1C COTL1 CPSF1 CREB3L2 CRTAP CRYL1 CSRP2 CST3 CTBP1 CTSA CTSB CTSD CTTN CTU1 CUEDC2 CWF19L2 CYP2S1 CYSLTR2 DCAF15 DCAF8 DCLRE1B DCTN5 DDT DELE1 DENND2D DET1 DGAT1 DGKD DHRS3 DHX30 DHX40 DISP3 DLG3 DLGAP5 DLK2 DLX4 DMPK DNAI4 DNASE2 DNM3 DNMT3A DOLK DOLPP1 DPEP1 DPYS DQX1 DRC4 DRG2 DSC2 DSP DSTN DTD1 DUS4L DUSP6 DUT DYNC1H1 ECI1 ECI2 ECSIT EDN3 EFCAB11 EFS EHD1 EHD2 EIF3I EIPR1 ELOF1 EML3 ENDOD1 ENO1 ERAS ERBB3 ERLIN2 ERO1A ESYT2 EVI5L EVL EWSR1 EXOSC4 EZR FA2H FADS1 FADS3 FAM131A FAM162A FAN1 FANCG FARSA FASN FBLIM1 FBRSL1 FBXL6 FBXO6 FCHSD2 FCSK FEM1A FH FHIP2B FKBP15 FKBP1A FLRT3 FN1 FNTA FOSL1 FUZ FXYD4 FXYD6 GABBR1 GAK GALM GALNT17 GANAB GAR1 GAS2L1 GATA2 GATA3 GDI1 GET3 GFER GFRA3 GGA2 GGT5 GINS2 GIT1 GLRX2 GMPPB GNAS GNG7 GNPDA1 GON4L GORAB GPATCH8 GPHN GPX1 GRAMD1C GRB7 GRIPAP1 GRTP1 GSC GSTP1 GSTT4 GTF2I GUCA1A GUK1 GXYLT2 GYS1 H1-10 H2AJ HADHB HARS2 HAUS5 HCK HDGF HDHD3 HEATR6 HEBP2 HEMK2 HEXA HINT1 HINT2 HIVEP1 HIVEP2 HK1 HKDC1 HLA-DMA HMG20B HMGA1 HNF4A HNRNPA1 HNRNPA2B1 HNRNPL HNRNPUL1 HOMEZ HOXC4 HPCA HSD11B1L HSP90AB1 HSPB1 HYDIN HYOU1 IAH1 IDH3G IFI30 IFT22 IGFLR1 IL20RB IQCF3 IQSEC1 IRX2 ISOC2 ISYNA1 ITPR3 JDP2 JUP KANSL3 KAT8 KCNC4 KCNK5 KCNN1 KCTD15 KDM2B KHNYN KIAA0319L KIAA0930 KIF17 KIF5B KLC4 KLF6 KLHL17 KREMEN2 KRR1 KRT18 KRT19 KRT8 KXD1 LAMP1 LAMTOR1 LAMTOR2 LARP1 LGALS1 LGALS3 LGALS4 LHFPL2 LHPP LIN28B LIPH LLGL1 LMO1 LOXL3 LPAR2 LRP10 LRP2 LRPAP1 LRRC1 LRRC10 LRRC24 LRRC45 LRRN2 LRRN3 LSM2 LSM4 LTA4H LYN LYPD5 LYPLA2 MACROD1 MACROH2A2 MAGI1 MAN2A2 MAN2B1 MANBAL MAP1LC3A MAPK7 MAPK8IP3 MAPK9 MATN2 MAVS MBD1 MBP MCM5 MCOLN2 MCRIP1 MDH1 MDK MED19 MED22 MEGF8 METTL13 MICU2 MIIP MINPP1 MIPOL1 MMP23B MMS19 MNMIP1 MOB3B MOB3C MOGS MON1A MOSPD3 MPC1 MPC2 MPPE1 MPV17L2 MRAS MRPL52 MRPS26 MSI2 MTA2 MTFP1 MTG2 MTHFD2 MTHFR MTMR11 MTX1 MUC1 MUC20 MUL1 MVD MVK MYBL2 MYBPC3 MYL12B MYL9 MYO1C MYOF NAB1 NACC1 NADSYN1 NAGA NANS NCKIPSD NDUFA3 NDUFAF3 NDUFB4 NDUFB7 NDUFS4 NDUFV1 NEDD8 NELFCD NFATC3 NFKBID NFKBIZ NFU1 NHERF1 NLGN2 NME2 NME6 NOMO2 NPC2 NPHP1 NPRL2 NPSR1 NR1H2 NT5C3A NUBP2 NUCKS1 NUDT16 NUP62 NXPE3 NXT1 OGDH OMD OPLAH OSBPL7 OTUD7B OVCA2 OXA1L P2RX4 PACC1 PAFAH1B3 PAFAH2 PALLD PARK7 PASK PBXIP1 PCCB PCGF3 PCID2 PCNT PCP4L1 PDE4D PDGFA PDGFRA PDIA3 PDLIM4 PDPN PDXK PEBP4 PECR PELP1 PEPD PERP PEX26 PFKL PFN1 PGM1 PGRMC2 PHC1 PHF2 PHKG1 PHKG2 PHLDB3 PI4KA PICK1 PIEZO1 PIGH PIGN PIGQ PIN1 PITPNA PKM PKN1 PKN3 PLA2G15 PLAC8 PLCB4 PLD3 PLEKHF1 PLEKHG2 PLEKHH1 PLIN3 PLLP PLPPR2 PLS1 PLTP PM20D1 PMEPA1 PMPCA PNPLA6 POGLUT3 POLD1 POLD4 POMGNT1 POMP PPCDC PPDPF PPIL2 PPP1R13L PPP1R14A PPP1R1A PPP1R7 PPP5C PRDX1 PRDX2 PRDX3 PRDX6 PRKAB1 PRKCD PRKCZ PRKX PRPF8 PRR13 PRR7 PRRC2A PSAT1 PSD PSMB4 PSMB7 PSMD4 PSME3 PSMG4 PSRC1 PTGDR PTGR1 PTGS2 PTN PTOV1 PTPRK PUDP PURA PXMP4 RAB11B RAB13 RAB25 RAB37 RAB3A RAB4B RAB5C RAB7A RABAC1 RAC2 RAD23B RAD9A RANBP3 RASL11B RBBP9 RBKS RDH13 REEP4 RELCH REM1 RER1 RERGL RETREG2 RGL2 RHOC RHOV RIDA RIMKLB RMDN1 RNASEH2A RNF135 RNF170 RNF213 RNF26 ROGDI RPA1 RPS19BP1 RPS2 RRAD RUSC1 RWDD2B RXYLT1 S100A14 S100A16 S100A5 SACK1B SACK1H SARS2 SBNO2 SCAMP2 SCAMP5 SCARB2 SCLY SCML4 SCNN1A SCP2 SDC1 SDC4 SDF4 SDSL SEC11C SEC14L6 SEL1L SELENOP SELL SERAC1 SERPINB6 SETD5 SF1 SFN SGCB SGSH SH2D3A SH3BGRL SH3BGRL2 SH3BGRL3 SH3GL1 SHANK2 SHARPIN SHB SIPA1L3 SIX5 SKI SLC10A5 SLC12A4 SLC12A9 SLC16A13 SLC1A1 SLC25A34 SLC25A39 SLC26A4 SLC29A1 SLC34A2 SLC35G1 SLC36A2 SLC37A1 SLC38A7 SLC38A9 SLC39A7 SLC43A1 SLC43A2 SLC44A2 SLC4A2 SLC61A1 SLC66A2 SLC66A3 SLC68A1 SLC7A4 SLC7A5 SLC9A3 SLF1 SMAP1 SMARCA4 SMARCC2 SMIM11 SMPD4 SMS SMTN SMTNL2 SND1 SNUPN SNX24 SNX4 SNX6 SORD SPAG7 SPHK2 SPINT1 SPINT2 SPNS1 SPRY2 SPSB1 SRD5A3 SRRT SSR3 ST13 ST14 ST3GAL3 STARD10 STEAP3 STIP1 STK16 STRADA STRN4 STUB1 STX12 STX8 SUMF1 SUSD2 SYN1 SZT2 TAF10 TAF6 TARBP2 TARS1 TAX1BP3 TBC1D22B TCAF2 TCF7L1 TCIRG1 TCTA TDG TEAD3 TESK1 TFAP2A TFAP4 TFPI TGFBR3 TGS1 THNSL1 TIAM1 TIMP1 TKFC TLE3 TLL1 TLN1 TM2D3 TMBIM1 TMBIM4 TMED9 TMEM120A TMEM126B TMEM144 TMEM165 TMEM177 TMEM184B TMEM192 TMEM234 TMEM238 TMEM62 TMEM79 TMEM86A TMEM98 TMPRSS4 TMUB1 TNFAIP1 TNRC6C TP53 TPD52 TPRG1L TRANK1 TRAPPC8 TREX1 TRIM11 TRIM28 TRIM41 TRIM7 TRIM8 TRMT112 TRPM1 TSPAN15 TSTD1 TUBA3E TUBB2B TUT1 TXN TXNDC16 UAP1 UBALD1 UBALD2 UBE2E1 UBE2E2 UBE2S UBL4A UBR1 UBTD1 UCHL5 UCKL1 UGT2A3 UNC5B UPK3A UPP1 UQCR11 URAD UROD USP43 UTY VAT1 VDAC2 VEGFB VPS25 VPS41 VPS4A VPS52 VTI1A WARS2 WASHC1 WASHC3 WDR1 WDR25 WDR4 WDR62 XKR8 XRCC6 XTBD1 YDJC YIF1A YIF1B YIPF2 ZCRB1 ZDHHC12 ZDHHC5 ZFAND2B ZFP36L2 ZGPAT ZMYM4 ZNF165 ZNF205 ZNF317 ZNF404 ZNF408 ZNF444 ZNF45 ZNF532 ZNF567 ZNF593 ZNF70 ZNF746 ZNF792 ZYX
